Paper: PMC4654535
Source: Rummagene, which extracts columns of genes from supplementary tables. Genes are given as human symbols even where the study used another organism, and not in the table's order.

Column: jir-8-211.nxml--CG_name
Genes (19): TRAF3, IRF8, TNFRSF6B, IFI30, EOMES, IL12A, BATF, STAT4, TYK2, MAPK1, CBLB, NFKB1, CYP24A1, STAT3, CD86, MALT1, VCAM1, CCR4, CD40
